Gene lists read by software from the paper's tables and supplementary files (Rummagene). Names were converted to human gene symbols, whatever the organism studied; row order is not kept.

Genes (9): TLR5 TLR4 TLR9 TLR3 TLR7 TLR6 TLR1 TLR2 TLR8
Column: jtd-16-07-4607.nxml-Table_2-Gene

Paper: PMC11320284
